Paper: PMC12736986
Source: Rummagene, which extracts columns of genes from supplementary tables. Genes are given as human symbols even where the study used another organism, and not in the table's order.

Column: proteomes-13-00066.nxml-Table_1-Gene
Genes (10): APOC4, GCLC, LOC102724971, NME1, PDLIM1, PSMC6, PSMD3, RTRAF, TREM2, VTA1
